Gene lists read by software from the paper's tables and supplementary files (Rummagene). Names were converted to human gene symbols, whatever the organism studied; row order is not kept.

Genes (5): C2 C3 C4A C5 C6
Column: 41598_2024_Article_77241.nxml-Table_1-Samples

Paper: PMC11549403
